Paper: PMC12689339
Gene lists read by software from the paper's tables and supplementary files (Rummagene). Names were converted to human gene symbols, whatever the organism studied; row order is not kept.

Column: Table_1.docx-0-Gene
Genes (8): BHLHE41 BMAL1 CRY1 CRY2 DBP KLF9 NR1D1 PER1
